Paper: PMC5445016
Gene lists read by software from the paper's tables and supplementary files (Rummagene). Names were converted to human gene symbols, whatever the organism studied; row order is not kept.

Column: v1.xml-Table_1-Gene
Genes (18): NEB, SELENON, TIA1, ANO5, DMD, MATR3, FKRP, MYH7, DMPK, TPM2, MYOT, DYSF, RYR1, CNBP, TTN, LMNA, DES, ACTA1
